Paper: PMC6563007
Gene lists read by software from the paper's tables and supplementary files (Rummagene). Names were converted to human gene symbols, whatever the organism studied; row order is not kept.

Column: CPT-105-1345-s001.docx-0-Enzyme; CPT-105-1345-s002.docx-0-Enzyme
Caption: a maximal 1.25−2‐fold increase. Values for maximal fold increases in AUC are given in **Table S1**  Table S1. Characteristics of possible index substrates of cytochrome P450 enzymes. The table contains all the FDA and the EMA‐recommended index substrates and some selected alternatives based on potential advantages in sensitivity, selectivity, and/or relative safety  Click here for additional data file
Genes (7): CYP2C8 CYP2C19 CYP2D6 CYP3A4 CYP2C9 CYP1A2 CYP2B6

Column: CPT-105-1345.nxml--Enzyme
Caption: still evolving, and useful probe substrates are known only for few of them (Table **4**)  Examples of DDIs involving non‐CYP drug‐metabolizing enzymesAcylpeptide hydrolaseCOMTDPDMonoamine oxidases (A and B)Thymidine phosphorylaseUGT1A1UGT1A9UGT2B7Xanthine oxidase
Genes (5): UGT2B7 COMT UGT1A9 DPYD UGT1A1
